Paper: PMC6261530
Source: Rummagene, which extracts columns of genes from supplementary tables. Genes are given as human symbols even where the study used another organism, and not in the table's order.

Column: NIHMS1512143-supplement-2.xlsx-Sheet3-asdM12
Caption: the cerebral cortex of PHF6 KO mice compared to control littermate animals (Figure 4A; **Table S2**)
Genes (420): PPME1, TRIM3, SULT4A1, ALS2, DNAJC27, MRPS2, LRRC49, MCM4, PAK3, FBXO33, CYP2E1, KIAA0513, CACNG2, DEPDC5, ERLEC1, ANXA6, ATP6V1B2, PLCL2, REEP1, IPCEF1, CCKBR, SLC66A2, ST3GAL6, ASNS, TMEM268, CDH12, NMNAT2, ACTR1B, GRM8, EPGN, MAP3K9, COPG1, SNAP47, OXR1, TOX2, SSBP3, ME3, AARSD1, VSNL1, PANK4, NUAK1, ACHE, ELAPOR1, SYNGR1, ENO2, BAIAP2, LNX1, SLC29A1, PNKD, NDEL1, USP5, ESRRG, SYNDIG1, HSDL1, SHROOM2, MLIP, VPS33B, PSMD2, FOCAD, DLGAP2, SLITRK5, KIF17, PPL, GLS2, PWWP2B, GPR162, GFRA2, MTMR7, ACRV1, GLS, OGDHL, RAI1, CUL3, GPI, SRGAP3, SLC38A1, PAK1, RTL10, NGEF, NEURL4, SLC16A14, PRKAG2, NSG1, ADPRHL1, POMGNT2, MYCBP2, SRPRA, KLC1, SCAMP5, VAMP1, ATL1, STXBP1, RRP12, LRFN2, RNF41, MAGEE1, FAM156A, KIAA0232, DHPS, NSF, ICA1, SH3GL2, TUBG1, MAPK13, SPTAN1, CLIP3, FAM133A, ANKRD34A, F8A1, MARK1, RUNDC1, TMEM59L, RAB40C, GRSF1, CPLX1, ZBTB24, ZNF365, TRO, UNC13A, SV2B, CPNE4, C2CD2L, ZNF385B, ETNK2, NOMO1, MAPK8IP2, ABCG4, ACOT7, ITPR1, PRSS3, FAM174B, LRFN5, APBB3, SAE1, SLC39A3, RUSC1, CLCN6, SCN1B, KIFAP3, AHI1, TRAPPC9, TSPYL2, CHSY3, CADPS, THEMIS, FBXW7, INTS5, ATG16L1, ABCF3, SLC25A12, PI4KA, RGS7, PTH2R, AARS1, FGF9, KRT222, WDR54, CDK5, NCKIPSD, RTN2, MADD, CHGA, SCN4B, AP2S1, PKM, CADPS2, KLC2, LRRC20, DNM1, CFAP91, STAU2, RPRML, NUDCD3, TESC, CDH22, CYP4X1, SERTAD4, CORO2A, LPCAT4, KCNIP4, INPP4B, ORC5, SLC9A6, GABRD, LGALS8, STX3, RALGPS1, PPP1R3F, STEAP2, CDK5R2, SV2A, CAND2, PRKCE, CABLES2, RCAN2, ENTPD6, PREP, BCL7B, ATP2B3, CAMK1G, PTPN3, TAGLN3, ABCF2, DDX24, HAPLN4, CYB561, CNTNAP1, TBC1D25, PISD, RAB15, GALNT17, CAPRIN2, SLC33A2, CACNA2D3, STAMBPL1, MICAL2, SEMA3A, GDAP1L1, FHL2, MEN1, BSCL2, ATP6V0A1, PDS5B, ADARB1, CKMT1A, INPP5J, EMC1, OSBPL10, AP2A2, KALRN, MPHOSPH8, BBS7, SLC22A17, SSX2IP, PGBD5, MAPK1, DPP6, GGA3, STAC2, LCMT1, CABP1, ABCB9, DNAI7, SNCB, ELOVL4, MYOZ3, PKNOX2, RAB6B, SLITRK4, NPTX1, DLK2, ARL3, MAP1S, HK1, AP3B2, SNAP91, CD99L2, ABTB1, ACTL6B, EPHB6, SLC6A15, GALNT9, CAMTA1, KLHDC3, ANKRD29, CKMT1B, DPP10, FIBP, RHBDD2, RELL2, PRDM2, CHRM1, NPTN, PTPRT, CEND1, NCALD, RNMT, SLC12A5, OTUB1, VDAC3, ELAVL4, B4GALT6, HSPA12A, RNF123, CAMK2B, CLSTN1, ATP1A1, PEX14, ARHGEF11, DCAF4, MPP1, PPP2R5D, CACNB1, FARSA, GABRG2, POPDC3, UBL4A, CAMKV, CDH18, ADCY1, NOS2, EPM2AIP1, CTPS1, NAPB, OBI1, ZNF25, NEFH, PIN1, CAP2, AP2A1, SYP, INA, ABHD14A, MAP2K5, GLCE, GOT2, FLRT3, ABCA5, MKX, TMEM130, STX1A, ABLIM2, ATP6V1E1, NFYC, AP2M1, PAM, CCDC184, RNF26, CDR2, DLG3, RBFOX1, EEF1A2, HMG20A, IDH3A, IGFBP6, SEMA4F, YARS1, SPRYD3, SLC6A17, FRMPD4, DCTN1, SLITRK3, IQSEC1, FIG4, TPRG1L, LMO7, PNMA6A, SLC17A7, ATP13A2, NKRF, OSBPL3, VAMP2, FBXL15, ASB13, CAMK1D, INTS11, THOC5, SYN2, RARB, RAB9B, APBA2, SUGP1, ATPAF1, TERF2, DHDDS, PRPF19, LDB2, IDH3G, IFT122, CEP170B, CALY, STAT4, PHKG2, CELSR2, HPS6, SCG5, USP11, CACNA2D2, SLC39A10, PCSK1, FAM81A, PLPP7, CAMK2G, RAB37, DOP1A, SMAP2, MCF2, NECAB3, BTRC, THY1, EPB41L1, HERC1, CERS6, UBE2O, CAMSAP3, KCNS2, FAM241B, NDRG4, PELI3, NPM2, DOC2A, TWF2, PTPRN, SEZ6L2, DYNLT5, LZTFL1, F12, GAL3ST3, ATP2B2, RAB11FIP5, PPP1R7, NDFIP1, CPNE5, RETREG2, CS, DIRAS1, CNTNAP2, JADE1, PFKP, PRRT3

Column: NIHMS1512143-supplement-2.xlsx-Sheet3-FMRP_target
Caption: the cerebral cortex of PHF6 KO mice compared to control littermate animals (Figure 4A; **Table S2**)
Genes (765): PTPRF, EGR1, MACF1, CNP, PKD1, LARS2, DLGAP2, ENC1, GARNL3, HIPK1, GPRIN1, GRAMD1B, RYR2, YWHAG, SYNJ1, R3HDM1, TTYH3, CLASP2, PHACTR1, CDK5R2, MAST2, ZER1, SYT7, DDN, ZYG11B, ARHGAP20, KALRN, POLR2A, TUBB4A, TNS3, TULP4, NRIP1, OLFM1, SRGAP3, KIF3C, GPR162, NPTXR, TSPOAP1, TSPAN7, TAOK2, SKI, FOXO3, RTN4, NLGN3, OXR1, DNM1, WNK1, TNK2, SON, GRIN1, SLITRK5, PRKCB, PACS2, GNB1, BAG6, UNC13A, GRM5, NF1, NAV1, UBE3C, RAPGEF2, NUP98, NRXN2, DENND5A, MAST4, PPP2R1A, PPP6R2, DHX30, ARNT2, KDM4B, MED13L, ELFN2, MICAL2, NDST1, DLG5, HSP90AB1, DCAF6, CRMP1, PPP6R1, ABCA2, ASH1L, CACNA1B, ARID1A, SPRED1, KMT2D, ATF7IP, PDE4B, DIDO1, CPT1C, NTRK3, EIF4G2, ANAPC1, PRPF8, RERE, MAP4K4, SH3BP4, CACNA1A, LRP1, PAK6, SLC4A3, SASH1, VAMP2, SETX, NISCH, NWD1, ATP6V0D1, PLD3, USP22, CAMK2A, BSN, CHD8, BLTP3B, MFHAS1, ZC3H4, BRINP1, MYH10, ZHX3, MEF2D, KIF5C, DISP2, KIF21A, UNC5A, SPEG, ARHGEF2, KCNC3, MAPK8IP1, SAMD4B, KDM6B, PTPN11, TUBB3, ADAP1, CASKIN1, AP2B1, GABBR2, TBC1D9B, DDX24, DAGLA, BRSK2, CTNNB1, ALDOC, MAN2A2, AAK1, DMWD, CAMK2N1, LRRC4B, UBA1, TMEM151A, CACNB3, CACNB1, TRAPPC10, RC3H2, PDE8B, ARHGEF12, RALGDS, SEC14L1, SHANK2, HDLBP, ADD1, RC3H1, RASGRF1, ANK1, UBAP2L, PPARGC1A, ABR, UBE3B, NCDN, KLC1, APP, LRRC8B, DLGAP4, ATP2B2, ARHGEF7, DOT1L, PTPRD, HIPK3, LRP8, NCOA6, HIVEP2, SYN1, NFIX, PFKM, IPO5, DIP2A, THRA, RAPGEFL1, EXTL3, PDE2A, TSC22D1, STXBP1, BMPR2, KCND2, NCOA1, APLP1, TRPC4AP, IPO13, SHANK3, ANKRD52, ARHGEF17, NRXN1, B3GAT1, KCNA2, IGSF9B, TRIM2, TANC2, NCOA2, CDK5R1, ATP1A3, AGAP2, MAGI2, XPO7, CDKL5, ATG2B, CDC42BPB, AP2A2, GCN1, CRTC1, DSCAML1, DCLK1, DOP1A, APBA1, AHDC1, FKBP8, PEG3, TCF25, CREBBP, CACNA1E, ARVCF, RASGRP1, ATXN1, KDM5C, IQSEC3, UBR3, CTBP1, CDC42BPA, PIGQ, TCF4, ATP9A, SLC12A6, STXBP5, FYN, EIF4G1, ELMO2, ARHGEF11, APC2, MAPK4, PPP2R5B, SCN2A, MAGED1, TSPYL4, HK1, HIPK2, NAV2, SLC6A17, COBL, CUX1, MYT1L, MAZ, PIP5K1C, GLUL, TMEM63B, CAMSAP1, HERC1, NDRG2, IRS2, LMTK3, TNRC18, ARHGAP33, ADGRL1, CYFIP2, ATP6V1B2, SALL2, PCNX1, TIAM1, NPAS2, UBQLN1, ATP2A2, WWC1, CAMTA2, EP400, VPS41, SEZ6L2, SUPT6H, RGS7BP, SNPH, PDE4DIP, NAV3, HDAC4, DNAJC6, FASN, RAPGEF4, TTC3, HIVEP3, GAS7, HCFC1, PPP3CA, TRAK1, CABIN1, GRIK5, HUWE1, RTN4R, AGAP3, CALM3, EML2, FRMPD4, GSK3B, NDRG4, ACO2, CHD5, ZFYVE1, AMPH, GPAM, LMTK2, LRRN2, CUX2, ARRB1, PREX2, DLC1, KIF5A, TENM2, PLCH2, ARHGEF4, ZFR, ATP1A1, GRM4, STOX2, STK25, CAMK2B, TNRC6B, COPG1, KIF1B, CALM1, HIVEP1, MRTFB, ITSN1, NOMO1, KIFC2, ADGRB1, KCNMA1, CKAP5, ZNF106, UNC13C, IDS, PCDH1, NSMF, RELN, AGO1, MAPK8IP3, RTN3, OGDH, SNAP91, WDFY3, ANKRD11, RAP1GAP, MAST1, CBX6, CAND1, FBXO41, CAMSAP2, DGKZ, ADGRB2, SEC16A, PLEC, USP5, EEF2, ADARB1, SPRN, SNAP25, ATG2A, AGO2, HTT, AFF4, CPLX2, PRKCE, ADNP, RALGAPA1, INTS1, LARGE1, APBB1, JPH3, MAP3K12, ATG9A, KMT2C, UBE2O, CDK17, CIT, PSD, PTK2B, ANKRD17, PCNX2, SMARCA4, CACNA1G, SPEN, TMEM151B, HEATR5B, PTPRN2, PLXNB1, ATP13A2, DST, TBC1D9, PDZD8, DAB2IP, KMT2E, BRSK1, TLE3, RAP1GAP2, CLEC16A, AGTPBP1, MMP24, ADCY1, FAT1, PUM2, SOBP, PHYHIP, DOCK3, GRIN2A, TMEM132A, FBXL16, SMARCA2, TRIO, ACTB, BIRC6, LMTK1, R3HDM2, INPP4A, TNPO2, NBEA, AFF3, ZNF462, CLASP1, BCAN, CHD4, IPO4, NR2F1, MAPKBP1, JPH4, TRIM3, CLCN3, LRP3, LLGL1, CHD3, ARHGAP32, ANK2, CHN1, GTF3C1, TTC7B, DUSP8, BAP1, PIKFYVE, PRRC2A, CELSR2, NFIC, SLC1A2, PLXND1, RHOBTB2, SPHKAP, NGEF, ZMIZ1, FAT4, SYNPO, PHF12, APC, KCNH3, MTMR4, UBR5, IQSEC2, JAK1, DLGAP3, KNDC1, TRAK2, CDK16, PI4KA, UQCRC1, TCF20, TLN2, PHF20, DIRAS2, TRIP12, CLTC, SPIRE1, GRIK3, ITPR1, SCAP, MTOR, CKB, ANK3, PTPN5, PCDH9, PPP1R9B, ARAP2, SREBF2, SYT1, PDZD2, MAPK1, HDAC5, PTK2, TTYH1, KCNH1, DAPK1, AP3D1, SLC4A4, AKT3, KCNH7, SIPA1L1, GABBR1, CPLX1, CELF5, SPAG9, KCNQ2, ZNFX1, SHANK1, SLC24A2, ARF3, DLG2, SIPA1L3, SLC6A1, PINK1, ASPNAT, MED16, PER1, SAP130, TSC2, PTPRG, KIF21B, NTRK2, KCNT1, DOCK4, SYNGR1, NCKAP1, PTPRJ, ADCY5, GRIN2B, PCLO, PJA2, DIP2C, PCDH7, SMARCC2, SGSM2, APOE, MGAT5B, DPP8, NCS1, TRPM3, MYO16, ARFGEF1, GNAL, CIC, HNRNPUL1, GPM6A, PUM1, CTNND2, FAT2, RPH3A, NCOR1, EHMT1, TSHZ1, SETD5, ULK1, SIPA1L2, PCDH10, DSCAM, GIT1, SPARCL1, USP34, SORT1, LINGO1, PLXNA2, TTBK1, CPE, ATP1B1, NEDD4, AKAP6, DMXL2, DTNA, SYMPK, RPRD2, PTPRS, RUSC2, AGRN, EEF1A2, SLC17A7, PRICKLE2, HCN2, PLXNA1, BCL9L, LYNX1, USP32, PLP1, SLC22A17, NRXN3, ABCA3, LPIN2, MON2, GNAS, GBF1, TENM3, SYNGAP1, TRIM32, EPHA4, SCAF1, TTBK2, AKAP9, GNAO1, PITPNM1, RIMBP2, GPR158, ATP5F1A, SEC23A, EP300, CACNA1I, DPYSL2, SMPD3, DYNC1H1, ALS2, KLHL22, TRIM9, MYO5A, TENM4, HERC2, ATN1, TRRAP, NSF, SLC12A5, KIF1A, TRO, KAT6A, ATMIN, SBF1, SLC4A8, SGIP1, TNIK, ATP2B4, DIP2B, NCAM1, SLC8A2, PACS1, MADD, LRRC41, GTF3C2, TRIM37, TNKS, SORBS2, WDR6, SLC8A1, ZFHX2, PGM2L1, MED14, ZEB2, DOCK9, CELSR3, CAMTA1, STRN4, AUTS2, MPRIP, RTN1, CBARP, CLIP3, PPM1E, ZMIZ2, CAMKK2, PLCB1, ARPP21, PTEN, UBQLN2, ARHGAP35, NCAN, TTLL7, ADGRL3, CHST2, FSCN1, MYO10, NLGN2, ZC3H7B, WDR13, DCTN1, REV3L, BPTF, SRRM2, TAOK1, GRK2, SCN8A, ARID2, ATP6V0A1, ULK2, USP9X, ARHGAP21, PITPNM2, ZCCHC14, AGAP1, DTX1, TPPP, PPP1R37, MBP, MIB1, MYCBP2, DLGAP1, DOP1B, FBXL19, EIF4G3, PRR12, PTPRT, ALDOA, AP2A1, NHSL1, EPN1, LHFPL4, SYNE1, PHLDB1, NRGN, EHMT2, PSAP, ACLY, PRKACB, ATP5F1B, BAZ2A, FAT3, BCR, MED13, FCHO1, PPP2R2C, FRY, GNAZ, CLSTN1, PLXNA4, CADPS, PKP4, NCOR2, AP1B1, PTCH1, AGPAT3, VPS13D, PPFIA3, C2CD2L, LRRC7, RAPGEF1, NEURL1, PCNX3, DGCR2, XPO6, WASF1, ARID1B, DICER1, SORL1, PDS5B, RHOB, SV2A, DLG4, WNK2, BRD4, MINK1, ABCG1, NSD1, MYO18A, TMOD2, SV2B, CHN2, SLC25A23, RUSC1, FOXK2, KCNB1, ASIC2, MBD5, CHD6, ATP1A2, KCNQ3, TEF

Column: NIHMS1512143-supplement-2.xlsx-Sheet3-KDM5C_DEG
Caption: the cerebral cortex of PHF6 KO mice compared to control littermate animals (Figure 4A; **Table S2**)
Genes (257): HSPA2, NDUFA3, COL16A1, COL1A2, PGAM2, FILIP1, EPHA10, SPINT2, FXYD5, TMEM91, IL33, TRPV2, ADRA1D, PDE1B, COL9A3, EFS, CDH19, ADCY7, DRD2, MSRA, OBSCN, C2CD4D, MARCKSL1, SOX18, RASD2, PCP4, RGS9BP, POC1A, CAVIN3, PHLDA3, INHBB, DDO, PIGZ, ESAM, CLEC18A, RPS15, GRM2, RIMBP2, ANO2, UNC13C, NPR2, SHB, LAMC2, RERG, STRIP2, STX1A, GALNT9, PLXNB2, ASIC4, LRRC10B, NETO2, STRN, MICAL2, ARHGAP27, IGFBP4, SYT6, MLXIPL, NEXN, SLC5A7, HJV, RASGRP2, HKDC1, SDK2, ITIH3, SHD, PNMA3, SCN4B, P3H4, SYTL5, SYT2, COL26A1, GPR25, VSIG2, RTL8A, DOC2A, B3GALT5, KLHL40, TGFBR1, LTBP4, VILL, PDE7B, JSRP1, PDE10A, PHF21B, NECTIN1, HIVEP3, TBATA, CALY, ATP5MC2, IGSF9B, CPNE6, SV2C, MYL4, TAC1, ACRBP, ANLN, HR, PAFAH2, SYNPO2, SPAG5, TRIM71, GASK1B, RGS9, UQCR10, POSTN, VGF, CRIP2, JOSD2, ADCY5, NR4A1, PLCXD1, PIEZO1, HSPA1A, BEX1, CRYBB1, ONECUT2, S100A6, CXXC1, PLS1, SYT17, AMN, WNT2B, MAMLD1, ESRRG, COX6A2, AP1S2, AMH, PLIN3, GAA, HSF4, CARMIL3, NPEPL1, MOSPD2, NPTX2, ROBO3, CHST8, CGN, MTFP1, POLR1G, MME, CUL7, ERC2, NBL1, SSTR3, CD163, TEX14, HSF2BP, NDST4, ZRANB3, NOL3, SCARF2, SLC30A3, CAST, SPP1, CERCAM, GNG7, FXYD7, RLBP1, PLP1, ABCD1, CHRD, HEXIM2, RGS11, SYT5, APRT, NINJ1, MATK, DNAH1, KLHL1, LGI3, PENK, SYNDIG1L, RXRG, LOXL1, VWF, OLFM2, BCL11B, COCH, COL1A1, MROH7, OLFML3, ZDHHC22, CDH15, CWF19L2, FOXO1, CARTPT, HHATL, SPOCK3, RPS6KA5, PLCH2, REM2, SIAE, ZMYND8, PNMT, NLRX1, PLEKHA7, KCNAB1, PLA2G4B, CDKN1A, GPR88, RYR3, GRIN2D, SEMA3C, HSD3B7, MT3, HOPX, SH3RF2, SLC16A8, EVPL, THRSP, IL34, ASPHD1, PYROXD2, TMEM191C, ADORA2A, RARB, TCAP, SLC22A6, DKK3, MARVELD1, RYR1, COL3A1, PNCK, GPD1, SLC16A11, SRGAP1, CASZ1, FBXO32, SLC35D3, RASAL1, GPR6, SLIT1, ADSS1, SLC4A4, ARC, KLHL13, HSPA1B, NKPD1, PARVB, RHBDL1, NPRL2, KCNK2, MYO5C, MGST3, DACH1, PCP4L1, PPP1R1B, TSPAN2, FXYD6, GPR155, ADAM33, ACTA1, NCOR2, KCTD15, WDR6, PCBD1, CD4

Column: NIHMS1512143-supplement-2.xlsx-Sheet3-CHD8_DEG21
Caption: the cerebral cortex of PHF6 KO mice compared to control littermate animals (Figure 4A; **Table S2**)
Genes (75): CPXM1, VEGFA, DNAJC4, CLSTN2, KIF11, SEMA3C, STAT3, HSPA2, ANP32A, PGP, SLC25A18, TXNRD3, CNTN2, NEUROD1, FRMD4B, CHD8, VGF, HNRNPA1, KCNS1, PCSK1N, EDNRB, TGFBR1, PHF21B, RNF122, AK5, KIF15, KRT10, WSB1, GFAP, VIM, ANP32B, MAP2K6, RASD2, NCEH1, TIA1, SPRYD3, RASAL1, SPRN, NES, SRSF6, EZH2, RAI14, CCDC91, LRTM2, CX3CR1, PGPEP1, SIRPA, CCDC66, H1-0, CENPF, RBM10, ANAPC13, SOX11, MMP11, NASP, ROCK1, ABHD3, GCNT4, DBF4, TOP2A, INSM1, MKI67, RCOR2, SMC4, PLVAP, CCNB2, MFAP4, TUBA4A, EMX2, CDKN1C, ASPM, CCNA2, NFIA, SERINC2, CPNE6
